Paper: PMC13801331
Gene lists read by software from the paper's tables and supplementary files (Rummagene). Names were converted to human gene symbols, whatever the organism studied; row order is not kept.

Column: v1.xml-Table_1-Genes
Genes (5): CCDC9, CHAC1, DNAJB1, GAPDH, TM7SF3
